Paper: PMC9520222
Source: Rummagene, which extracts columns of genes from supplementary tables. Genes are given as human symbols even where the study used another organism, and not in the table's order.

Column: mmc1.docx-0-Genes
Caption: Multimedia component 1
Genes (8): COL6A1, ACAN, COL2A1, COL3A1, COL1A1, SOX9, TNMD, COMP
